Gene lists read by software from the paper's tables and supplementary files (Rummagene). Names were converted to human gene symbols, whatever the organism studied; row order is not kept.

Genes (8): DNAJB5, HSPB8, SIL1, DNAJB2, BAG3, DNAJB6, HSPB1, HSPB3
Column: v1.xml-TABLE_1-Gene

Paper: PMC6515901
